Paper: PMC10959668
Source: Rummagene, which extracts columns of genes from supplementary tables. Genes are given as human symbols even where the study used another organism, and not in the table's order.

Column: main.nxml-Table_2-Gene_symbol
Genes (8): NDUFAF6, LCORL, SHROOM3, TM6SF2, HABP2, UBE2D3, PBX4, DNAJC27

Column: mmc2.xlsx-Table_S2-Unnamed_21; mmc2.xlsx-TableS6-Table_S6_Gene_table_for_pleiotropic_genes_determined_by_physical_position; mmc2.xlsx-TableS6-Unnamed_2; mmc2.xlsx-Table_S7-Table_S7_Expression_level_of_pleiotropic_genes_in_different_tissues; mmc2.xlsx-Table_S7-Unnamed_1
Genes (30): TM6SF2, PBX4, RPL6, NDUFAF6, RNF144B, CACNB2, H2AC6, SCN10A, PRSS16, IGF2R, PHACTR1, MAU2, DNAJC27, STAG1, NOS3, SHROOM3, SH3PXD2A, LCORL, MECOM, NEK10, PNPLA3, PLG, HABP2, APOC1, PITX2, MORF4L1, NR3C1, CEP85L, UBE2D3, CAPZA1

Column: mmc2.xlsx-Table_S9-Unnamed_13
Genes (252): POM121L2, MAU2, ENPEP, FAM13B, FDFT1, NDUFAF6, RNF144B, NR3C1, COL17A1, SAT2, ZKSCAN8, RP1L1, TRAFD1, ARHGAP26, SPI1, ATP13A1, SLC39A13, KIF20A, H3C4, SLC35G5, AGBL2, APOC2, H4C3, NEIL2, ZKSCAN4, SAMM50, LPAR2, CCNE2, STAG1, CAPZA1, BTN1A1, BTN3A3, CEP85L, EGR1, NFKB1, PARVB, GMIP, ETF1, HMGN4, UBE2D3, LAP3, NOS3, HOXC6, CABCOCO1, ST7L, ZNF14, CLDN23, TNFSF12-TNFSF13, H1-1, TYW5, CX3CR1, RAPSN, GATAD2A, BRD8, PTPRJ, MOV10, NCAN, H2BC1, MYBPC3, CD68, SPATS2L, SH2B3, SLC17A4, IGF2R, ZNF682, REEP2, FAM47E-STBD1, SENP3, CCDC158, SLC35G2, STN1, SLC17A1, ABT1, BLK, MARK4, ZBTB4, MSL2, H1-3, ALDH2, FOLH1, H4C8, PBX4, MECOM, PRSS16, TP53INP1, BTN3A2, PCCB, CARMIL1, HFE, ATXN2, STBD1, FAM53C, CHRNB4, MANBA, BTN3A1, DNAJC27, LPL, KLHL3, FXR2, ZNF90, H2BC15, CISD2, MPDU1, MORF4L1, SH3PXD2A, DEFB136, HECTD4, HNRNPA0, LCORL, ZNF101, H1-6, TM6SF2, PINX1, KDM1B, KBTBD4, EFR3B, FTCDNL1, KCNH2, NCK1, LPA, PPP2R3A, HAPLN4, SLC35F1, OR4X1, NEK10, PPM1J, NCAPG, WNT2B, PITX2, APOC1, CHRNB1, SOX7, NAA25, DEK, OR4B1, HOXC4, H2BC11, EIF4A1, POLR2A, H2BC5, ERI1, SUGP1, PLN, MTCH2, PSMC3, MYOT, CTSH, TMEM176A, HOXC10, H2AC7, SCGN, ADCY3, MFHAS1, TNFSF12, ZSCAN16, SMAD7, ZNF253, H2AC6, MTMR9, NDUFS3, PLG, SLC9B2, RHOC, FAM184A, HSPA9, NPR3, ERP29, BRAP, NLGN2, MAIP1, TRIM38, TOMM40, RPL6, FAM167A, NCOA1, ADAMTS7, NME5, FAM180B, CDC23, ZNF184, TMEM116, APOE, ZNF391, BORCS8, GATA4, BTN2A1, XKR6, FNBP4, PTPN11, HOXC5, YJEFN3, CENPO, SLC22A1, TNFSF13, ACAD10, INTS8, SLC17A2, EFNB3, CTSB, HOXC9, IREB2, SHBG, SLC22A3, BTN2A2, WNT8A, CACNB2, SOX15, C2orf69, HABP2, GFRA3, TNKS, MSRA, CENPE, APOC4, SLC4A7, PKD2L2, RPH3A, TRIM64C, H2BC4, CELF1, SCN10A, ZSCAN9, DCAF16, OR4C3, ZNF322, DEFB135, CDC25C, PHACTR1, NUP160, NRAP, HOXC8, ZNF506, IL20RB, SLC17A3, SLC22A2, TP53, PPP1R3B, TRIB1, ZNF93, MAPKAPK5, DEFB134, ZNF165, KDM3B, FGF11, PNPLA3, TRIM49B, NECTIN2, PTPMT1, SLC35G6, SLC9B1, OR4S1, SHROOM3

Column: mmc2.xlsx-Table_S9-Unnamed_17; mmc2.xlsx-Table_S10-Unnamed_2
Genes (263): BTN2A1, MSRA, APOC2, MTCH2, H4C6, FNBP4, TMEM176A, ZNF253, HOXC4, POM121L2, CAPZA1, ZBTB4, LPA, ZNF165, ABT1, RNF144B, TRIM64C, TRIM38, SHROOM3, BTN1A1, CENPO, TNFSF12-TNFSF13, SLC9B2, RHOC, GATAD2A, HOXC6, NLGN2, PTPRJ, CCDC158, NEK10, CENPE, FAM180B, KDM1B, RAPSN, DEFB135, FAM53C, CX3CR1, MEF2B, SLC22A1, ZSCAN9, MANBA, AGBL2, H1-1, TRAFD1, PKD2L2, ZKSCAN8, SLC22A3, EIF4A1, ZNF93, HAPLN4, FGF11, SENP3, ENPEP, PSMC3, ZNF101, COL17A1, POLR2A, CLDN23, H3C1, TM6SF2, SCGN, H2BC15, LPL, H4C5, H2AC4, SPATS2L, KDM3B, MAPKAPK5, CCNE2, BRD8, SLC39A13, EFNB3, MTMR9, MARK4, CTSB, NFKB1, NCOA1, KCNH2, SLC22A2, TRIB1, PNPLA3, FTCDNL1, MOV10, DEFB136, CHRNB4, OR4S1, SOX15, MFHAS1, SLC35G6, KIF20A, MYOT, PRSS16, TNFSF13, SPI1, H2AC7, H4C3, FAM47E-STBD1, LCORL, SOX7, SLC17A3, CACNB2, BTN2A2, CARMIL1, BORCS8, MPDU1, NDUFAF6, APOE, BRAP, NCAN, CTSH, ZNF391, ZSCAN16, TNFSF12, H3C8, ZKSCAN4, IREB2, ATXN2, H4C2, H4C7, SLC17A4, WNT2B, MECOM, SHBG, ADCY3, HFE, MYBPC3, KLHL3, GATA4, SAT2, PPM1J, PTPMT1, REEP2, RPH3A, TP53INP1, HECTD4, CISD2, GFRA3, RP1L1, LAP3, BTN3A1, ZNF90, STN1, MORF4L1, HABP2, OR4C3, PTPN11, C2orf69, FOLH1, BLK, NOS3, SCN10A, CEP85L, PITX2, SLC17A1, HOXC5, NCAPG, H1-3, INTS8, H4C8, SH3PXD2A, SLC35G2, BORCS8-MEF2B, ZNF184, MAU2, PLN, ACAD10, ST7L, PHACTR1, PPP1R3B, H2BC1, EFR3B, H2AC12, DEK, OR4X1, SH2B3, HOXC8, ADAMTS7, NECTIN2, TYW5, BTN3A3, CDC25C, HOXC9, PRAG1, ETF1, PCCB, CELF1, EGR1, SAMM50, H3C3, GMIP, HSPA9, HOXC10, ERI1, BTN3A2, NR3C1, H1-6, PINX1, KBTBD4, ZNF14, H2AC6, PARVB, SMAD7, NME5, H3C2, NPR3, SLC9B1, IGF2R, H2BC11, STAG1, ATP13A1, FAM13B, PPP2R3A, CABCOCO1, ERP29, TMEM116, IL20RB, H3C4, CHRNB1, TP53, SUGP1, H2BC5, PLG, TRIM49B, CD68, FAM167A, ARHGAP26, WNT8A, NRAP, RPL6, HMGN4, LPAR2, CDC23, TNKS, UBE2D3, NDUFS3, YJEFN3, OR4B1, APOC4, DEFB134, MSL2, DNAJC27, ZNF506, NUP160, SLC4A7, FXR2, FAM184A, SLC35G5, NEIL2, NAA25, SLC35F1, HNRNPA0, TOMM40, ZNF322, NCK1, DCAF16, ZNF682, ALDH2, FDFT1, H4C1, APOC1, SLC17A2, PBX4, XKR6

Column: mmc2.xlsx-Table_S10-Table_S10_Gene_table_for_pleiotropic_genes_determined_by_MAGMA_gene_analysis
Genes (251): H2BC11, COL17A1, PHACTR1, NOS3, LCORL, FAM53C, PITX2, ADAMTS7, FNBP4, BTN2A2, CDC23, DEFB134, BTN3A2, INTS8, AGBL2, ZNF253, CELF1, NCOA1, MAIP1, SOX7, HABP2, NR3C1, TNFSF12, TNFSF13, MFHAS1, STN1, TMEM176A, KCNH2, ARHGAP26, GATAD2A, ZKSCAN8, ALDH2, ADCY3, LAP3, CISD2, ZBTB4, FGF11, MAU2, TRAFD1, APOE, HMGN4, H1-1, MANBA, TOMM40, SCN10A, YJEFN3, SHBG, SLC17A4, BRAP, SLC22A2, SLC22A1, NCAPG, H2BC1, ERP29, FAM47E-STBD1, TM6SF2, NFKB1, STAG1, HAPLN4, HOXC10, TRIM49B, SLC17A3, BTN1A1, H2BC5, H2AC7, CARMIL1, DEFB135, LPL, HNRNPA0, WNT8A, RAPSN, OR4B1, ZNF93, TP53INP1, RPH3A, NEK10, NCK1, HOXC9, SH2B3, PRSS16, TMEM116, POLR2A, OR4S1, NLGN2, PPP2R3A, MAPKAPK5, SOX15, H1-6, SLC9B2, CLDN23, DEFB136, RNF144B, HOXC4, CCNE2, HECTD4, GFRA3, OR4X1, PPP1R3B, ST7L, H2BC4, PSMC3, ZNF165, REEP2, FAM180B, ZNF391, SPI1, H3C4, SLC35G6, MYBPC3, MTCH2, CEP85L, SENP3, HSPA9, MOV10, SH3PXD2A, CENPE, BLK, PCCB, NDUFAF6, PLG, LPAR2, APOC2, CD68, H2AC6, CX3CR1, ATXN2, FAM13B, PTPN11, KDM1B, CHRNB4, H4C3, PTPRJ, CDC25C, MSRA, SLC17A1, HOXC6, MECOM, UBE2D3, ETF1, ABT1, SLC9B1, DNAJC27, ZSCAN9, PKD2L2, EGR1, TYW5, RPL6, NUP160, EFR3B, LPA, TP53, KBTBD4, ZKSCAN4, SLC22A3, FXR2, FDFT1, GMIP, SMAD7, ZNF14, FTCDNL1, MARK4, NAA25, NECTIN2, ERI1, KDM3B, IGF2R, ZNF682, MYOT, CACNB2, CTSH, SAT2, APOC1, ZNF90, NCAN, H1-3, RHOC, APOC4, DCAF16, IREB2, TRIM38, MTMR9, SAMM50, RP1L1, C2orf69, NRAP, CHRNB1, SHROOM3, NME5, WNT2B, PTPMT1, H2BC15, CCDC158, SLC4A7, KIF20A, TRIB1, SLC35F1, ZNF506, ZSCAN16, SLC39A13, NPR3, CENPO, CABCOCO1, TNKS, FAM184A, SUGP1, GATA4, ZNF101, PBX4, IL20RB, KLHL3, BTN2A1, HOXC8, XKR6, OR4C3, TNFSF12-TNFSF13, PLN, SPATS2L, MSL2, SCGN, NEIL2, HFE, PARVB, BORCS8, HOXC5, EFNB3, SLC17A2, CTSB, ENPEP, MORF4L1, SLC35G2, BTN3A1, MPDU1, H4C8, BTN3A3, DEK, BRD8, PINX1, SLC35G5, ZNF184, CAPZA1, FOLH1, EIF4A1, TRIM64C, PPM1J, FAM167A, ATP13A1, ACAD10, ZNF322, PNPLA3, POM121L2, NDUFS3
